Gene lists read by software from the paper's tables and supplementary files (Rummagene). Names were converted to human gene symbols, whatever the organism studied; row order is not kept.

Genes (16): TP63 KL PAPPA PPARG RET DLL3 GHRHR HOXC4 JUN IGF1 CLU IGFBP2 TP73 TFAP2A CDKN2A NGFR
Column: fgene-13-780010.nxml--Gene_symbol
Caption: including 12 genes with upregulated expression and four genes with downregulated expression, were identified (**Table 1**)  The 16 differentially expressed aging-related genes in IPF samples compared to healthy samplesGHRHRKLPPARGJUNCDKN2ACLUIGFBP2NGFRPAPPARETTP73HOXC4DLL3IGF1TP63TFAP2A

Paper: PMC8863089
